Paper: PMC11960538
Gene lists read by software from the paper's tables and supplementary files (Rummagene). Names were converted to human gene symbols, whatever the organism studied; row order is not kept.

Column: mmc1.pdf-0-Gene; mmc9.pdf-16-Gene
Genes (23): TNXB, DAG1, VWA5A, MCEMP1, PNMA1, TNFAIP2, GPI, LILRA5, IL4R, PKN3, IVD, SERPINB1, OSM, EGFL7, ARF6, GATA3, PTPRS, NEFL, LMNB1, DNPEP, ANGPT1, IL1B, C1RL

Column: mmc1.pdf-1-Unnamed_0; mmc9.pdf-17-Unnamed_0
Genes (10): AKT1, TNXB, ZNF438, ENGASE, IL4R, SKA2, PAK1, ARHGEF2, DAG1, SCAP

Column: mmc4.xlsx-Table_S3-Unnamed_4
Genes (98): SKA2, BCL6, ZNF33A, C1RL, POLR3H, ARHGEF2, ANKRD40, SDC2, TLR5, PNMA1, EGFL7, OSM, TNXB, VPS37C, SOCS2, VWA5A, PLEKHM2, CISH, PAK1, AKT1, GALNT14, SERPINB1, TIGD3, SEMA6A, ADGRA1, REM2, USP15, LILRA5, ZNF519, SCAP, NHS, POLR2E, IL1B, SLC2A3, NEFL, IL4R, ARRB1, DCANP1, AKAP8L, KLLN, CYC1, CACNA1A, DHRS13, KIAA0513, ATP6V1B2, SHISA4, ATP6V0B, RGS16, ANGPT1, VANGL1, RXRB, DAG1, PANX2, RNF214, CARD6, PTPRS, TXNRD2, GATA3, FLVCR1, TNFAIP2, SLC37A3, GDAP2, IKZF3, LRRK1, DPF2, PFDN1, ADGRA3, SOCS3, ZNF438, CERCAM, GCAT, KANSL1L, TAF8, UQCRC1, ENGASE, GPI, PTAFR, PSKH1, LMNB1, KLHL2, DICER1, MFSD2A, ATG4B, BDH1, FCGRT, MKNK1, IVD, MCEMP1, RPGRIP1, ZFP36L1, DNPEP, PKN3, CACNB4, TP53INP2, ZNF280D, RELL1, GRAMD1B, PPP1R10

Column: mmc5.xlsx-Table_S4-Table_S4_CMDKP_evidence_of_gene_involvment_in_an_array_of_phenotypes
Genes (110): POLR2E, PFDN1, KLLN, LMNB1, TNFAIP2, SHISA4, PTPRS, ZNF33A, PSKH1, FCGRT, SLC37A3, CACNB4, SKA2, ZNF438, PANX2, GRAMD1B, ZNF519, STK11IP, UQCRC1, NHS, SOCS3, CISH, SERPINB1, CERCAM, TIGD3, IKZF3, ARHGEF2, USP15, GDAP2, DICER1, ZNF280D, IVD, OSM, POLR3H, BDH1, MKNK1, SDC2, GCAT, SLC2A3, KIAA0513, SCAP, PLEKHM2, C1RL, VWA5A, VPS37C, IL4R, MAP3K20, MCEMP1, PNMA1, PAK1, AKT1, VANGL1, MFSD2A, KLHL2, ARRB1, DCANP1, TXNRD2, ADGRA3, ADGRL1, PKN3, PTAFR, TP53INP2, ADPRS, RNF40, BCL6, CYRIA, IL1B, ANGPT1, SEMA6A, TNXB, CYC1, ATP6V0B, DNPEP, CARD6, DHRS13, PRXL2C, SOCS2, RELL1, ATG4B, GALNT14, FLVCR1, ANKRD40, GTPBP6, EGFL7, LILRA5, RXRB, ATP6V1B2, KLHL22, MSL3, ARF6, CACNA1A, DAG1, ZFP36L1, AKAP8L, NEFL, NRIP2, VPS50, LRRK1, PPP1R10, RNF214, RPGRIP1, TLR5, TAF8, DPF2, REM2, GATA3, ENGASE, GPI, KANSL1L, RGS16

Column: mmc7.xlsx-Table_S7-Table_S7_Causal_genes_with_severe_obesity_using_GWAS_and_CCHC_eQTLs_using_median_weighted_Mendelian_randomization
Genes (95): AKT1, KLHL2, SDC2, FLVCR1, SCAP, TXNRD2, NEFL, SERPINB1, IL4R, ZNF33A, BDH1, RELL1, MKNK1, PTPRS, TIGD3, LMNB1, ARF6, SKA2, ZNF438, ATP6V0B, RXRB, ADGRA3, PFDN1, ARRB1, RPGRIP1, BCL6, SEMA6A, DHRS13, CARD6, SHISA4, GDAP2, KANSL1L, REM2, TNXB, GCAT, TAF8, PLEKHM2, STK11IP, AKAP8L, TP53INP2, ATP6V1B2, DPF2, PPP1R10, GRAMD1B, PKN3, ADGRL1, ARHGEF2, DNPEP, RNF40, PSKH1, IKZF3, PTAFR, ATG4B, GPI, GALNT14, CACNA1A, POLR3H, PNMA1, VPS37C, TLR5, SOCS2, LRRK1, FCGRT, CISH, ANGPT1, KIAA0513, CYC1, DICER1, DAG1, SLC37A3, PRXL2C, RGS16, IVD, NRIP2, VPS50, USP15, ZFP36L1, CERCAM, ZNF519, ZNF280D, LILRA5, RNF214, CYRIA, MAP3K20, TNFAIP2, ENGASE, POLR2E, CACNB4, VANGL1, VWA5A, PANX2, IL1B, MFSD2A, PAK1, ANKRD40
